Paper: PMC8601632
Gene lists read by software from the paper's tables and supplementary files (Rummagene). Names were converted to human gene symbols, whatever the organism studied; row order is not kept.

Column: DataSheet_1.docx-1-Gene
Caption: obtained from cadaveric human organ donors. Human islet isolations from 16 non-diabetic donors (see **Supplemental Table 1**)  Click here for additional data file
Genes (17): ATF3, DDIT3, FOXA2, GAPDH, HES1, KCNJ11, MAFA, MAFB, NEUROD1, NKX2-2, NKX6-1, PAX4, PAX6, PDX1, SLC2A1, SOD2, SOX9
